Paper: PMC7666287
Gene lists read by software from the paper's tables and supplementary files (Rummagene). Names were converted to human gene symbols, whatever the organism studied; row order is not kept.

Column: 401_2020_Article_2224.nxml--Gene
Caption: A circular ideogram was used to visualize the chromosome distribution of the **3**  PMWEnrich motifsGLTPD1DBPUW.Motif.0555DIABLOEBF1ATF3UW.Motif.0654UW.Motif.0283CERS4GOT1
Genes (27): ACADM, AIM2, ALPK1, ATP2A3, CANT1, DAZAP1, DNAJB13, DYRK1B, FAM53B, FKBP5, GLIS1, GNAI2, IFFO1, KCNAB2, KIAA0513, LRCH4, METTL9, MGRN1, MYO18A, PACS2, SDK1, SELENOT, STRIP1, THAP3, UHRF1, VARS1, ZBTB7B

Column: 401_2020_Article_2224.nxml--Target
Caption: A circular ideogram was used to visualize the chromosome distribution of the **3**  PMWEnrich motifsGLTPD1DBPUW.Motif.0555DIABLOEBF1ATF3UW.Motif.0654UW.Motif.0283CERS4GOT1
Genes (7): ATF3, CERS4, CPTP, DBP, DIABLO, EBF1, GOT1

Column: 401_2020_2224_MOESM6_ESM.xlsx-Sheet1-Unnamed_1
Caption: Additional file6 (XLSX 14 kb)
Genes (7): AIM2, ANK1, FKBP5, KCNAB2, METTL9, PRNP, UHRF1
